Gene lists read by software from the paper's tables and supplementary files (Rummagene). Names were converted to human gene symbols, whatever the organism studied; row order is not kept.

Genes (36): PPL, PCNA, KRT8, MYL6, RPS12, PPA1, KRT5, UBA1, PPIF, MDH1, EPPK1, PSMA6, BHMT, EIF5A, HSPA1L, IMPA1, RPL23A, TF, GSN, COTL1, PDIA3, MDH2, DCTD, HSPA8, KRT1, YWHAZ, PTRHD1, KRT13, ESD, HSPA1A, CMPK1, AKR1B10, HNRNPA1, HBA2, KRT12, ACTB
Column: fphys-09-01916.nxml--Genef; fphys-09-01916.nxml--Genec
Caption: Spot number from Supplementary Figure 1 and the corresponding spot ID in Tables 1, **2**  Regulation and biological process aggrupation of differentially expressed proteins sorted by Structural, Metabolic, or Protective functionsTFHSPA8HSPA1AHSPA1LMBL-2PDIA3HBA2UBA1YWHAZESDRPS12RPL23AHNRNPA1PPIFIMPA1BHMTPTRHD1PCNAPSMA6EIF5ADCTDMDH1MDH2PPA1CMPK1AKR1B10ION3SEPT2EPPK1KRT1KRT8ACTBKRT5KRT12KRT13PPLMYL6COTL1GSN

Paper: PMC6336924
